Source: Rummagene, which extracts columns of genes from supplementary tables. Genes are given as human symbols even where the study used another organism, and not in the table's order.

Genes (638): PARK7, POLE, GIGYF2, ASCC2, CHEK1, PCNA, CDK2, ATR, UBA52, WAC, FANCF, CASP7, SOX4, ERCC6, RPA2, RBL2, COPS8, RAD54L, RAD51D, FIGN, FEN1, EID3, RNASEH2A, RAD21, ALKBH3, PAXIP1, HINFP, PIF1, CSNK1E, MNAT1, FZR1, CDC14B, SUPT16H, RAD9B, PCLAF, RFC4, SIRT6, CDC25C, CDK7, PTTG1, HUWE1, MSH6, ATRX, SMC1A, BAX, XRCC1, TWIST1, PLK1, UBE2W, NFRKB, MRPS35, NPM1, SMARCB1, PARP9, FEM1B, ZNF830, MRPS9, H4C3, MTOR, ASCC3, USP51, DCLRE1A, NONO, APTX, ASCC1, UCHL5, POLI, RAD23A, FANCG, NPAS2, REV3L, CNTD1, PEDS1-UBE2V1, STUB1, TNP1, RPS27L, UNG, UBE2B, EP300, TFIP11, H4C2, RNF138, POLR2A, GML, PEA15, ABL1, EGFR, CCNB1, RIF1, CASP3, PMS1, CETN2, POLD4, COPS6, SUMO2, POLN, ISG15, CNOT6L, TRIP12, KDM1A, H2AC25, SLX1B, PSME4, POLR2J, WDR33, MUC1, APEX2, CDCA5, SHPRH, XPC, FANCA, PPIE, MEIOB, JMY, SSRP1, WDR48, MGME1, PNKP, USP1, GEN1, ZNF385A, RTEL1, GTF2H1, C14orf39, MSH4, COPS2, DHX9, TRRAP, CPAP, FAN1, HUS1B, INO80B, BLM, USP28, SLX1A, RRM2B, H4C11, DCLRE1B, MDM4, FTO, NSMCE4A, NEXMIF, UPF1, BCCIP, ZFYVE26, ERCC3, CNOT8, CNOT4, RNF212, EYA2, FANCM, MUTYH, ERCC5, RAD1, PRMT6, VCP, RFC2, ZRANB3, TRIP13, CLOCK, RNF111, DDB2, RAD52, H3-4, FANCC, CHAF1A, POLB, USP43, FBXO4, POLM, MARF1, SMG1, BIRC5, UBA7, INO80E, RADX, GTF2H3, GTF2H5, KLHL15, MDM2, ERCC4, KASH5, POLD1, GTF2H2, FAM168A, SMUG1, DDX39B, DONSON, HMGB2, CDKN1B, H2AX, PPP4C, CYREN, EYA4, XRCC4, ENDOV, CNOT7, RNF8, PSMD14, SMC6, PAGR1, RNF169, AKT1, RAD17, RUVBL2, MAPKAPK2, NOP53, DTX3L, PRPF19, POLA1, TAOK3, RAD51, UHRF1, CEP164, TAOK1, RINT1, NUDT15, XRCC3, LIG1, SLF2, CARM1, TIPRL, PPP4R2, RAD50, MSH3, CRADD, FANCI, FGF10, PLK3, PRMT1, RFC1, PDS5B, XRCC2, SPRTN, COPS7A, FOXM1, TDP2, UBB, MRPS26, TONSL, HMGB1, APLF, HERC2, GGN, SPO11, MBD4, PARPBP, ERCC1, EEPD1, POLD2, FAAP20, MRNIP, TERT, KDM4D, HSF1, LTO1, RAD21L1, ATF2, TAOK2, CNOT10, H4C15, POLR2L, ASF1A, TOP2B, TEX15, ABRAXAS1, CHEK2, HMGA2, PMS2, TMEM161A, MAD2L2, FOXO4, PARP3, NBN, USP10, CDC5L, TERF2IP, NCOA6, UBC, ERCC6L2, FANCE, MAPK14, RDM1, NEIL2, POLR2D, TIGAR, UBE2I, TFDP1, POLG, ACTR5, CIB1, OTUB1, POLR2F, ATM, SPATA22, MGMT, ERCC8, TP73, RNF168, MPG, SLC30A9, RECQL5, INTS3, SYCP1, TICRR, FANCB, CEBPG, CFAP410, SIRT1, PLK2, TDP1, PSMC3IP, H4C1, POLQ, UBE2V2, BACH1, ANKLE1, CDK1, IGHMBP2, FOXN3, CNOT6, UVSSA, REC8, AQR, MLH1, PARP1, FBXO6, ETAA1, RMI2, CASP6, MSH5, UBE2N, TRIAP1, H4C13, EYA3, RBX1, E2F1, MND1, DDX11, DOT1L, USP3, FBXO31, BBC3, FIGNL1, ZBTB1, UBR5, TEX19, GTSE1, CDK5RAP3, MORF4L1, PRDM9, WRN, COPS3, TCEA1, RAD54B, CCNO, ARID3A, COPS5, RPS3, POLD3, AP5S1, AP5Z1, SFPQ, CEP63, ALKBH5, RAD51AP1, KAT5, RFWD3, PIDD1, TP53, RGCC, HFM1, MLH3, UBE2L6, KDM2A, PIAS4, MCRS1, CENPX, OGG1, RCHY1, DMC1, E2F4, TP53BP1, NUCKS1, KLHDC3, TIPIN, RAD51B, NABP2, MAP3K20, POLR2I, TFDP2, GINS2, BIVM-ERCC5, H4C12, PRIMPOL, PCBP4, NUDT1, SFR1, H4C16, TFPT, CCND1, POLR2C, FAAP24, ACTL6A, CENPS, DCLRE1C, XRCC6, H4C14, CLSPN, ACTR8, CDC7, TOP3A, EME1, TP63, WRNIP1, CBS, GTF2H2C, INTS7, AURKA, H4C6, MUS81, DTL, SMC3, FBH1, RPA1, SUMO1, MEIOC, SUMO3, GTF2H4, RHNO1, NUDT16, PRKCG, UBR2, CHRNA4, DMAP1, BOD1L1, RAD18, APEX1, TERF2, BRCA1, MMS22L, FAAP100, TOP2A, SPIDR, MRE11, TTC5, CINP, NABP1, FIGNL2, SMC5, CASP9, CUL4A, NEK11, HUS1, REV1, CCAR2, DCTPP1, DDB1, ISY1, LIG4, ERCC2, SMARCAD1, USP7, H4C8, UBE2D3, INO80C, TENT4A, INIP, RUVBL1, POLK, H4C9, KIF22, SETX, CASP2, POLR2E, HELQ, CCNB1IP1, COPS4, NSMCE1, MCM8, SLX4, CNOT9, NEK1, ATRIP, GTF2H2C_2, UBE2T, NEIL3, RPAIN, TIMELESS, CNOT1, CNOT3, PML, RAD51C, POLH, SLF1, CRY1, E2F7, APBB1, BTG2, RPS27A, UBE2V1, POLR2B, UBE2U, RAD23B, TRIM28, INO80, PARP4, TOP6BL, THOC5, TREX2, POLE2, POLR2G, NPLOC4, CNOT2, RPA3, POLG2, BABAM1, CHAF1B, BABAM2, CHD1L, RPA4, RNASEH2B, UBE2A, MDC1, YY1, EXO1, EME2, PARP2, H4C4, UVRAG, DEK, GINS4, USP47, NTHL1, RBBP8, EXD2, MORF4L2, MC1R, MEN1, RAD9A, BRSK1, SETD2, UIMC1, CNOT11, EIF2AK4, PDS5A, PRKDC, MRPS11, NSMCE3, SETMAR, ATP23, PLAGL1, COPS7B, E2F8, HELB, RMI1, SYF2, ZNF365, H4C5, FANCD2, SWI5, TEX12, XAB2, USP45, GPS1, LIG3, SYCE3, TOPBP1, EXO5, NUDT16L1, FANCL, RFC5, HMGN1, PAXX, BCL2, WDR76, SWSAP1, XRCC5, TREX1, XPA, TEX11, RPL26, CENPS-CORT, POLR2K, CDK9, MCM9, PTPN11, SMARCAL1, POLL, TDG, NSMCE2, TRIM25, CUL4B, NSD2, ESCO2, POLR2H, GLRX2, MCMDC2, ATXN3, MMS19, CDC45, SFN, CBX8, ZBTB32, EYA1, RECQL, MTA1, CDKN1A, PALB2, AXIN2, BRCA2, CCNH, KIN, NEIL1, EPC2, ZSWIM7, DDX1, NHEJ1, MSH2, RBM17, INO80D, CNOT12, ALKBH2, DNA2, CDKN2D, UFD1, RBM14, ALKBH1, PPP5C, BRCC3, THOC1, BRIP1, HMGA1, BARD1, GADD45A, EMSY, RFC3, ASTE1
Column: Table_1.XLSX-DDR_genes_summary-Human_Gene
Caption: of the 648 DDR-associated genes, only 70 were found to be duplicated (Supplementary Table **S1**)  List of human and zebrafish genes involved in DDR, and the corresponding tools (mutant, antibody, etc.) available for zebrafish research. In the second page of the excel file, gene ontology classification of the same gene  Click here for additional data file

Genes (632): CNOT7, FANCB, CRADD, DMAP1, RINT1, EYA3, PPP4C, MAPK14, PPP5C, RAD18, SLX1A, RHNO1, SUPT16H, MDC1, ATF2, PCNA, INO80C, XPC, CEP164, SYCE3, TRRAP, PLK2, JMY, DCLRE1A, POLQ, RMI2, CENPS-CORT, CCNB1IP1, RNF169, WAC, CARM1, POLN, HELB, POLD4, ARID3A, TFDP1, BACH1, MSH5, UBA7, CCAR2, XRCC5, UBR2, ZNF365, UHRF1, FANCA, FBXO6, UBB, NEIL1, TNP1, RAD51B, MUTYH, PIF1, PEDS1-UBE2V1, GTSE1, GTF2H2C_2, PARP4, SOX4, ANKLE1, FBXO4, TRIAP1, GIGYF2, RMI1, GGN, MRPS9, ZRANB3, PCLAF, POLL, TIMELESS, GTF2H4, TEX19, H2AC25, NPM1, RNASEH2B, FAAP24, SMARCAL1, MAPKAPK2, RAD51AP1, ZFYVE26, RPS27L, PCBP4, SHPRH, FAN1, FIGN, CNOT12, CASP7, H4C5, POLR2H, CCNB1, POLR2K, THOC1, NUDT16L1, RFC4, NABP2, PLAGL1, SMARCB1, CNOT11, UCHL5, PRKDC, EXO5, NUCKS1, WDR33, RNF168, INO80B, CNOT6L, RAD17, ERCC5, SMC3, DCTPP1, ZBTB1, IGHMBP2, GTF2H3, EYA1, MRPS11, E2F7, NSMCE3, E2F8, CNOT2, EME1, PIDD1, CPAP, EXD2, TDG, SIRT6, ERCC1, HUS1B, RNASEH2A, TDP1, SMUG1, TFDP2, NSMCE4A, ERCC8, FANCF, GTF2H2C, DONSON, COPS5, TENT4A, CCND1, FOXM1, CLOCK, RAD23A, COPS7B, PSMD14, BRSK1, TONSL, MSH3, USP45, STUB1, PDS5A, FBXO31, PNKP, ZNF385A, MORF4L2, CDK5RAP3, DMC1, XRCC4, TIPRL, RAD50, DCLRE1C, REC8, HFM1, NEIL3, NUDT15, PARP3, RAD54B, XRCC1, REV1, RBM14, ATRIP, CUL4A, USP7, SFR1, PPIE, WRNIP1, OGG1, RUVBL2, MRPS26, CNOT6, CEBPG, UBE2D3, SWI5, USP47, RECQL5, FIGNL2, TCEA1, MSH6, ABRAXAS1, ZSWIM7, CNOT1, EXO1, HUS1, LTO1, CENPS, POLR2G, DDX11, BRCC3, PMS2, HMGB1, INIP, INTS7, MMS19, FGF10, UNG, RFC2, SSRP1, TP53BP1, FOXN3, RNF212, MSH4, RFC3, TAOK2, CNOT8, NEK1, CHEK2, DEK, WRN, TAOK1, POLR2B, ATRX, TREX1, SLX4, RPS3, UBE2W, H4C3, TERF2IP, RPA4, TERF2, PRDM9, UBE2V2, RAD52, RNF138, ASF1A, CASP2, RAD9B, TOP3A, FEM1B, CBS, INO80D, RUVBL1, EME2, RADX, LIG1, ASCC2, RDM1, PML, XPA, E2F1, PEA15, CDK9, TP73, TDP2, BARD1, PALB2, UBE2B, ZBTB32, POLI, CIB1, EEPD1, CNOT10, ERCC3, E2F4, NSMCE1, PRMT1, SMC1A, TRIP13, COPS3, CNOT4, CDKN1B, NUDT1, NPLOC4, DDX1, POLR2E, RAD9A, KIN, CEP63, RBL2, UBE2I, CDC45, CDC14B, NEXMIF, EMSY, RFWD3, INO80, UIMC1, MCM9, TIPIN, TEX11, CHAF1A, UBE2T, UBR5, AURKA, PARPBP, H4C4, GTF2H1, POLG2, PMS1, SLC30A9, SUMO2, UBC, PAGR1, BAX, FAAP20, RGCC, ERCC6, WDR48, RNF111, SFN, TREX2, USP1, CHD1L, UBE2V1, SMARCAD1, MAP3K20, KLHL15, POLM, CRY1, TRIP12, SLF1, BLM, CINP, MBD4, RAD51, GPS1, APEX2, ALKBH2, FANCC, GTF2H5, POLR2I, BRIP1, MEIOB, POLD1, ACTL6A, PPP4R2, TEX15, H4C16, PARK7, NSD2, MARF1, FOXO4, HMGA1, RPA2, SUMO1, MNAT1, PAXX, HMGN1, THOC5, MCM8, NOP53, NTHL1, RAD54L, FAM168A, XAB2, CDK7, SPO11, TFIP11, KIF22, PRPF19, MPG, MLH3, TFPT, POLG, BRCA1, RPS27A, PLK1, OTUB1, ISY1, BIVM-ERCC5, RAD21, PARP1, CNOT3, NSMCE2, ERCC4, RPA3, SLF2, CLSPN, GEN1, CUL4B, SIRT1, BTG2, HMGA2, RPA1, TWIST1, H4C14, SETX, RFC5, RAD51D, RAD51C, KDM1A, ACTR8, CDC7, H4C15, CHAF1B, CDK1, HELQ, DDB1, PDS5B, FANCL, MCRS1, PRIMPOL, UBE2L6, ASCC1, DHX9, ALKBH1, CHRNA4, RAD21L1, FAAP100, DTX3L, CDC5L, EIF2AK4, POLA1, ATR, FANCE, HSF1, RECQL, KAT5, HMGB2, PTPN11, HINFP, CFAP410, COPS7A, POLD2, LIG3, SPIDR, SETD2, UBA52, SMC5, PRMT6, H4C8, TIGAR, RIF1, AP5S1, H4C13, DDX39B, PTTG1, YY1, MRE11, PSME4, GTF2H2, DCLRE1B, RCHY1, POLR2D, MND1, POLR2L, NPAS2, UVSSA, POLR2J, CBX8, UBE2A, RRM2B, MRNIP, AXIN2, TOPBP1, APEX1, MLH1, SYCP1, KDM4D, NCOA6, ABL1, FANCI, CCNH, CDCA5, RFC1, TRIM25, CDKN2D, EYA4, MGMT, DOT1L, MDM2, REV3L, RAD1, TEX12, CETN2, MORF4L1, POLR2C, CYREN, POLB, PRKCG, MDM4, BCL2, POLR2F, USP43, RBBP8, GINS2, ASCC3, NUDT16, BCCIP, ATP23, C14orf39, ERCC2, CSNK1E, MRPS35, SWSAP1, SLX1B, H4C11, HERC2, EYA2, PARP2, TMEM161A, RBX1, CCNO, PLK3, SETMAR, NEIL2, H4C2, MTOR, ATXN3, ETAA1, SMC6, EID3, TICRR, H2AX, POLR2A, CNOT9, MC1R, CASP6, H3-4, INTS3, SFPQ, USP28, NONO, POLE, XRCC2, UBE2N, RAD23B, BABAM2, SPATA22, UBE2U, NABP1, PAXIP1, SMG1, COPS8, EPC2, PIAS4, USP10, ESCO2, XRCC6, INO80E, ALKBH5, PARP9, TP63, RTEL1, COPS6, FANCM, BOD1L1, VCP, COPS2, TOP6BL, H4C12, GLRX2, BRCA2, GML, UPF1, POLH, AP5Z1, MUS81, RPL26, TRIM28, WDR76, KDM2A, MTA1, FEN1, FANCD2, MSH2, H4C1, EP300, DTL, GADD45A, FZR1, MUC1, ZNF830, TAOK3, SYF2, PSMC3IP, ISG15, MGME1, FANCG, POLD3, APLF, DNA2, ASTE1, HUWE1, KASH5, FTO, APTX, TOP2A, ALKBH3, MCMDC2, POLK, CDK2, NEK11, COPS4, MEIOC, USP51, CENPX, TOP2B, UVRAG, RBM17, APBB1, FIGNL1, UFD1, MEN1, MAD2L2, CDKN1A, SUMO3, EGFR, ENDOV, ERCC6L2, GINS4, RPAIN, H4C6, TTC5, FBH1, CHEK1, POLE2, KLHDC3, TP53, MMS22L, BABAM1, USP3, NHEJ1, XRCC3, NFRKB, NBN, SPRTN, ACTR5, LIG4, AQR, DDB2, CNTD1, CDC25C, H4C9, RNF8, ATM
Column: Table_1.XLSX-gene_ontology-Unnamed_0

Genes (633): SMC1A, CDC45, MSH3, TFDP1, DNA2, CENPS, H4C15, USP1, PRMT6, RNF169, FGF10, GINS2, NABP2, MLH3, PPIE, POLE2, MRPS11, BRCA2, RFWD3, CENPX, ASCC3, RBBP8, H4C6, RFC2, UBE2V1, MARF1, MORF4L2, KAT5, PRKDC, PARK7, NUCKS1, NUDT1, BACH1, BABAM2, RIF1, GTSE1, CDKN1A, KDM1A, NHEJ1, HSF1, XPC, CCNH, PAGR1, ASTE1, H4C13, COPS4, CNOT7, FANCC, INO80E, GTF2H4, POLR2F, UIMC1, DCLRE1A, FAN1, PPP4C, RPA3, EME2, RAD17, PARP9, CDC7, TFIP11, INO80B, KASH5, RGCC, FEM1B, GTF2H2C, USP51, DMAP1, BRCC3, RAD23B, CCNO, JMY, NTHL1, ATXN3, POLG2, CCNB1, SSRP1, TRRAP, ZNF365, RECQL5, CINP, FAAP24, POLR2D, DEK, UBE2B, RNF111, SYCE3, NONO, WDR76, TRIM25, RCHY1, POLR2A, ACTR8, H4C3, RNF8, ACTR5, ASCC2, BTG2, OTUB1, MCRS1, PML, XRCC4, TMEM161A, BRCA1, KDM2A, USP28, PCBP4, MORF4L1, POLA1, RADX, CFAP410, POLD2, CDC14B, FIGN, PTTG1, AXIN2, H4C9, TOPBP1, CNOT6, ESCO2, E2F1, CRY1, UBE2I, PRDM9, CCNB1IP1, RNF212, NEK11, NSD2, INTS7, MDC1, POLR2K, POLB, FEN1, FANCD2, CNOT4, IGHMBP2, SPATA22, TDP1, E2F4, RNASEH2A, XAB2, DDX39B, WDR33, BLM, EXD2, PIF1, DDX1, SETMAR, RBM14, H4C1, PARP2, MRPS9, AQR, TFPT, TOP6BL, TAOK2, WAC, TIMELESS, POLR2L, TERF2IP, NSMCE3, RRM2B, FANCA, POLE, MDM2, EYA4, CSNK1E, COPS5, MTOR, MPG, ALKBH1, LIG1, CENPS-CORT, PARP4, CEBPG, MGMT, BABAM1, POLD1, UBC, RPS27L, KLHDC3, TDP2, NOP53, HFM1, TREX2, USP47, RPS27A, OGG1, DCLRE1B, ZFYVE26, EME1, EXO1, POLD4, TOP2A, TEX11, H3-4, SHPRH, APLF, UBR2, MNAT1, ANKLE1, MRE11, RDM1, MUC1, POLR2I, COPS2, TEX19, HMGA2, SUPT16H, FZR1, CASP7, ATRIP, HUWE1, GIGYF2, DCTPP1, GEN1, FAM168A, CPAP, MUTYH, SMC5, INTS3, C14orf39, MUS81, H4C14, ERCC1, EYA3, UBA7, TONSL, UBE2N, COPS6, POLR2C, SOX4, RAD51D, RAD54B, POLK, MEN1, RAD1, AP5Z1, PEA15, DMC1, NEK1, ERCC3, CHEK1, ZSWIM7, TAOK1, UBE2W, SMC6, UVSSA, DDX11, UBE2D3, MSH4, RFC3, PARP1, CNOT11, CNOT6L, HMGB2, PLK2, CBS, ERCC5, MCMDC2, HELQ, EGFR, RAD18, APEX1, RMI2, CASP2, NSMCE2, ISY1, GML, BARD1, REV1, AP5S1, PRPF19, FBH1, SLX1B, SLF1, UFD1, GTF2H2, UBR5, RBX1, THOC1, ALKBH2, ARID3A, RPA2, EXO5, UNG, CDKN1B, POLI, USP45, TTC5, GTF2H3, RPL26, POLQ, ETAA1, PMS2, NPAS2, RAD21L1, SPIDR, PARPBP, FBXO6, SETD2, RPS3, FANCF, ASF1A, SLC30A9, MMS19, MAD2L2, ZNF830, PPP4R2, EMSY, TRIM28, SWI5, SFN, H4C12, PRIMPOL, FOXN3, MMS22L, SWSAP1, BCCIP, ATP23, UBE2A, ACTL6A, STUB1, NEIL2, SFR1, TENT4A, SMUG1, PNKP, RAD50, INO80C, EP300, XRCC3, MEIOB, UBB, TOP2B, RAD21, XPA, ERCC2, POLR2H, TERF2, SPRTN, SYCP1, UBE2L6, CDK5RAP3, PMS1, RNF138, MAPK14, PALB2, HUS1B, ABRAXAS1, CUL4A, PLK1, CCND1, SFPQ, CNOT10, TNP1, WRNIP1, PARP3, EEPD1, ATF2, TRIAP1, RHNO1, HELB, KDM4D, TAOK3, APEX2, POLM, FANCG, POLH, PCLAF, THOC5, FTO, H2AC25, RBM17, FOXM1, DONSON, XRCC2, XRCC6, PRKCG, RAD51C, GPS1, NSMCE4A, ENDOV, TREX1, POLD3, DDB2, GLRX2, COPS7A, CNOT8, RAD51AP1, USP3, MAP3K20, USP43, MRPS26, CRADD, TCEA1, MLH1, EYA2, ZNF385A, DTX3L, NUDT16L1, TWIST1, CCAR2, CNOT12, FBXO31, NPLOC4, SIRT1, MSH6, SIRT6, NPM1, RAD9A, MRPS35, PIDD1, CDC5L, AURKA, RINT1, H4C4, RAD51, LIG3, MRNIP, UBE2V2, POLR2G, CYREN, RFC1, USP10, UBA52, CLOCK, CHAF1A, E2F7, DTL, EIF2AK4, MCM8, NFRKB, SETX, CBX8, INO80D, TRIP13, NABP1, H4C16, FIGNL1, POLG, XRCC5, CLSPN, BAX, SUMO1, BRIP1, H4C5, KLHL15, KIF22, SMG1, PLK3, ATM, NCOA6, RUVBL2, LTO1, ATR, PEDS1-UBE2V1, H2AX, BOD1L1, APBB1, MSH5, TP53BP1, FAAP100, CDK7, TICRR, ERCC4, FOXO4, GINS4, FANCL, PTPN11, DCLRE1C, SPO11, MCM9, FANCI, CHD1L, KIN, CEP164, SUMO2, PRMT1, TP53, NSMCE1, CHEK2, CHRNA4, SLX4, HERC2, PSME4, COPS8, MAPKAPK2, POLR2J, FAAP20, CIB1, PDS5A, HMGB1, POLN, SLX1A, RFC5, NUDT15, H4C2, CDCA5, RAD9B, CNOT1, RNF168, TOP3A, PDS5B, INIP, CDK1, MC1R, DOT1L, GTF2H1, FANCE, CEP63, RBL2, ASCC1, INO80, UHRF1, SMARCAD1, CNOT3, RFC4, TFDP2, TP73, RPAIN, DHX9, POLR2B, POLR2E, CASP6, XNDC1N, PLAGL1, CUL4B, RAD51B, RAD54L, PAXX, ZBTB32, CDC25C, ZBTB1, TP63, MTA1, ALKBH5, BIVM-ERCC5, RUVBL1, RNASEH2B, FIGNL2, CNOT2, ALKBH3, UCHL5, XRCC1, PAXIP1, SMARCB1, YY1, CNOT9, POLL, CDK2, UPF1, SUMO3, MGME1, RAD52, APTX, BCL2, UBE2U, RPA4, ERCC6L2, TIPIN, RTEL1, MSH2, EID3, DDB1, WRN, SMC3, SYF2, PWWP3A, SMARCAL1, CETN2, REV3L, FBXO4, FANCM, CNTD1, BRSK1, H4C11, HUS1, CDKN2D, TIGAR, UVRAG, USP7, GADD45A, EYA1, TRIP12, H4C8, CDK9, NUDT16, NEXMIF, NEIL1, GGN, COPS7B, SLF2, E2F8, GTF2H5, WDR48, CHAF1B, LIG4, ERCC6, TIPRL, PSMC3IP, ERCC8, PSMD14, ISG15, TDG, EPC2, TEX15, COPS3, HMGN1, PIAS4, RECQL, MBD4, RPA1, NBN, MDM4, ABL1, HINFP, MND1, REC8, TEX12, ZRANB3, VCP, HMGA1, UBE2T, PPP5C, CARM1, ATRX, FANCB, MEIOC, NEIL3, RAD23A, RMI1, PCNA
Column: Table_1.XLSX-gene_ontology-Unnamed_1

Paper: PMC6335974
